Paper: PMC12670569
Gene lists read by software from the paper's tables and supplementary files (Rummagene). Names were converted to human gene symbols, whatever the organism studied; row order is not kept.

Column: mmc1.pdf-0-CD19
Genes (9): GZMB JCHAIN CXCL9 CXCL10 GZMA IFNG MZB1 CD3G CD3E
